Paper: PMC5904990
Source: Rummagene, which extracts columns of genes from supplementary tables. Genes are given as human symbols even where the study used another organism, and not in the table's order.

Column: 13058_2018_954_MOESM1_ESM.docx-2-Unnamed_4
Caption: was estimated from the mediolateral oblique view of baseline screening mammograms using Volpara™ version **1**  Supplementary Tables and Figures. (DOCX 8763 kb)
Genes (9): AREG, ESR1, IGF1, LSP1, PRDM6, TAB2, TBX5, TMEM184B, ZNF365
